Gene lists read by software from the paper's tables and supplementary files (Rummagene). Names were converted to human gene symbols, whatever the organism studied; row order is not kept.

Genes (22): ANKRD13B, DCLK1, DPY19L2, FBLIM1, GDF6, GSG1L, IRF4, ITGBL1, LMO1, NOS1, OTX1, PRDM14, PRKAR1B, SLIT3, SND1, SPATA32, SPOCK1, SVIL, TAMALIN, TMEM240, VSX1, WDR86
Column: 12957_2023_Article_3189.nxml--Unnamed_3
Caption: differentially candidate biomarker genes selection in adenomas and colorectal cancers were shown in Fig. **7**  Distribution of DNA methylation Index among six genes in colorectal cancers, adenomas and normal controlsGeneZNF471SND1SPOCK1FBLIM1OTX1

Genes (20): AKAP13, ARNT2, ATXN1, C3AR1, CLRN1, DNAJB6, EXD3, GABRR2, INPP5D, OR5T3, PTPRJ, RAPGEF4, SCNN1G, SLCO3A1, SMAD3, SVIL, SYTL3, TCF15, TNFRSF4, TNR
Column: 12957_2023_Article_3189.nxml--Unnamed_9

Genes (5): FBLIM1, OTX1, SND1, SPOCK1, ZNF471
Column: 12957_2023_Article_3189.nxml--Unnamed_0; 12957_2023_3189_MOESM12_ESM.docx-0-Gene

Paper: PMC10544418
